Paper: PMC9494628
Source: Rummagene, which extracts columns of genes from supplementary tables. Genes are given as human symbols even where the study used another organism, and not in the table's order.

Column: ol-24-05-13503.nxml--Gene
Caption: 30 sec and 94°C for 30 sec. The primer sequences used are listed in **Table III**  Sequences of the primer pairs for analysis of differentially expressed genes by reverse transcription-quantitative PCRGAPDHTCF7CHMP7PIK3CASLC39A8CYBBID3CAMK4VCLZBP1TFDP1ITGAMADRB2SUFUPLEKHO1BNIP3L
Genes (16): CAMK4, ZBP1, CHMP7, GAPDH, VCL, SUFU, PLEKHO1, CYBB, ID3, SLC39A8, TCF7, PIK3CA, ITGAM, BNIP3L, TFDP1, ADRB2
